Paper: PMC7264172
Source: Rummagene, which extracts columns of genes from supplementary tables. Genes are given as human symbols even where the study used another organism, and not in the table's order.

Column: 41419_2020_2621_MOESM1_ESM.docx-2-Unnamed_0
Caption: was retrieved from whole-blood samples (4 mL) via centrifugation at 400 × g for **1**  supplementary-table
Genes (6): MAP2, SMAD4, TSC1, ESR1, SIK1, SIK3
